Source: Rummagene, which extracts columns of genes from supplementary tables. Genes are given as human symbols even where the study used another organism, and not in the table's order.

Genes (8): CD96, CTLA4, KLRG1, KLRK1, PTGER3, STAT1, STAT3, TIGIT
Column: biomedicines-11-01391.nxml--Molecules
Caption: Overall, these molecules (**Table 1**)  Molecules regulate the interaction of NK cells with HSCsCD96CTLA-4EP3KIRKLRG1mGluR5NKG2DPD-1Siglec-7STAT1STAT3TIGIT

Paper: PMC10216436
